Source: Rummagene, which extracts columns of genes from supplementary tables. Genes are given as human symbols even where the study used another organism, and not in the table's order.

Genes (6): ACKR2 CENPX DIO2 DIO3 MAB21L3 UBA7
Column: CPR-56-e13477.nxml--Sample
Caption: Eleven donated lenses of **1**  Donor informationD1D2D3D4D5D6D7D8D9D10

Genes (69): ADAMTSL4 ADIRF AHNAK ALDH1A3 APOE BTG1 C11orf96 CADM1 CCDC80 CCND1 CD302 CDKN1C COLGALT2 COXFA4L2 CP DAPL1 DENND11 DSTN EFEMP1 EMP1 FABP5 FADS1 FOXE3 FXYD6 GNG4 HES4 HEY1 HSD17B2 HSPB2 ID1 ID2 ID3 IFT27 IGFBP3 ITIH5 KRT19 LAMB1 LGALS3 MANBA MDK MSI2 MT1M NECTIN3 NID1 NPR3 PBX1 PDLIM3 PDZD2 PTGDS RASSF4 RHOB SDC2 SEMA3A SFRP2 SLC16A1 SLC1A4 SLC7A2 SLC7A8 SLIT3 SLN SNCG SPARCL1 SUCO TGM2 TINAGL1 TMEM158 TPM2 TTLL4 UGT3A2
Column: CPR-56-e13477-s002.csv--Gene
Caption: genes that showed pseudotime‐dependent expression with the same directionality along both differentiation trajectories (Data **S2**)  Data S2  Click here for additional data file

Genes (886): AAMDC AAMP ABI3BP ABLIM1 ACTN1 ADH5 ADI1 AHCYL1 AHI1 AKAP12 ALDH2 ALDOA ANAPC16 ANK2 ANKRD37 ANXA1 ANXA2 ANXA3 ANXA5 AOPEP AP2M1 AP2S1 APEX1 APP AQP1 AQP5 ARF1 ARF4 ARF5 ARGLU1 ARHGEF12 ARID5B ARL1 ARL2 ARL4D ARL5A ARL6IP1 ARL6IP5 ARLN ARPC1B ARPC2 ARPC3 ARPC5 ARVCF ASAH1 ASAP1 ASPH ATF4 ATP1A1 ATP1B3 ATP5F1B ATP5MC1 ATP5MC2 ATP5MC3 ATP5MF ATP5MG ATP5MJ ATP5PB ATP5PF ATP6AP2 ATP6V0B ATP6V0E1 ATP6V1F ATP6V1G1 ATP8B4 ATRAID AZIN1 B2M B4GALT5 BAD BANF1 BASP1 BBLN BCAM BDH2 BEX2 BEX4 BFSP1 BFSP2 BHLHE40 BLVRB BOD1 BORCS7 BRK1 BSG BTF3 BTG2 BZW1 C11orf58 C12orf57 C14orf132 C19orf53 C1QTNF3 CALM2 CALM3 CALR CALU CAMK2N1 CAMLG CAMTA1 CANX CAP2 CAPG CAPNS1 CAPRIN2 CAPS CAPZA2 CAPZB CARS1 CAVIN3 CBX3 CCDC3 CCDC85B CCL2 CCN1 CCN2 CCNB1IP1 CCNDBP1 CCNI CCNL1 CCPG1 CD164 CD24 CD46 CD63 CD81 CD9 CDC42 CDK5RAP2 CDK6 CDKN2C CDO1 CEBPB CEBPD CELF1 CETN2 CFAP298 CFL1 CHCHD2 CHMP1B CHMP5 CIB1 CIRBP CISD1 CITED2 CKB CKS1B CLCA2 CLEC11A CLIC1 CLIP1 CLNS1A CLSTN2 CLTA CNBP CNN3 COL4A3 COL4A4 COL9A2 COLEC12 COMT COPE COPRS COX5B COX6A1 COX6C COX7A2 COX7A2L COX7B COX8A CPEB4 CPQ CREM CRIM1 CRTAC1 CRYBA1 CRYBA2 CRYBA4 CRYBB1 CRYBB2 CRYBB3 CRYGS CRYL1 CSNK2B CST3 CSTB CTNNAL1 CTSF CTSL CXADR CXCL14 CYB5A CYBA CYBRD1 CYCS CYP1B1 CYSTM1 DAAM2 DAB2 DAD1 DARS1 DAZAP2 DBI DCBLD2 DCXR DDAH2 DDIT4 DDOST DDX17 DDX24 DDX5 DEK DENND2B DGUOK DHCR24 DHRS3 DIXDC1 DKK3 DMTN DNAJA1 DNAJB6 DNAJC8 DPP7 DRC11 DSC2 DUSP1 DUSP23 DUSP6 DUT DYNLRB1 DYNLT1 DYNLT3 EAPP EBPL EDF1 EEF1B2 EFNA1 EGLN3 EGR1 EID1 EIF3E EIF3K EIF4A1 EIF5 EIF5A ELF3 ELP4 EMC6 EMP2 EMP3 ENO1 ENO2 ENO3 ENSA ENY2 EPB41L1 EPHX1 ERG28 ERH ERICH5 ESD F2R FAM107A FAM107B FAM162A FAM222A FAT1 FAU FBXO2 FCGRT FDFT1 FDPS FGFR3 FKBP9 FLNA FLRT2 FOS FOSB FOXP1 FRMD4B FSTL1 FUS FZD7 GABARAP GABARAPL2 GADD45A GADD45B GADD45GIP1 GCHFR GCSH GFRA1 GHITM GINM1 GJA1 GJA3 GJA4 GJA8 GLDN GLUL GMPR GNG5 GPI GPRC5B GPX1 GPX3 GPX4 GSN GSTM3 GSTO1 GSTP1 GTF2A2 GUK1 H2AZ1 H2AZ2 H3-3A H3-3B HACD3 HEBP1 HES1 HES5 HIGD1A HIGD2A HLA-A HLA-B HLA-C HLA-E HMGB1 HMGN1 HMGN2 HMGN3 HNRNPA0 HNRNPA1 HNRNPA2B1 HNRNPD HNRNPDL HNRNPF HNRNPH1 HNRNPK HNRNPM HNRNPR HPD HSBP1 HSD17B12 HSP90AB1 HSP90B1 HSPA1A HSPA1B HSPA2 HSPA5 HSPB1 HSPE1 HSPG2 ID4 IDI1 IDO1 IER2 IER3 IFI16 IFITM2 IFITM3 IFNGR1 IFT43 IGFBP5 IGFBP7 IGSF8 ILF2 IMP3 IMPA2 INHBA INHBB INPP5F IPO5 IRS1 ISCU ISLR ISYNA1 ITGB1 ITM2B IVNS1ABP JAG1 JPT1 JTB JUN JUNB JUND KATNBL1 KCNE4 KCNJ12 KDELR1 KDSR KIAA1217 KIF1A KLF10 KMO LAMB2 LAMTOR1 LAMTOR4 LAMTOR5 LAPTM4A LARP7 LDAF1 LDHA LDHB LEPROT LGALS1 LGALS3BP LGMN LIM2 LIMS1 LITAF LMNA LOXL1 LPCAT1 LRATD2 LRIG1 LRPAP1 LRRFIP1 LSM14A LSM2 LSM5 LSP1 LTBP4 LUC7L3 LYPD1 LYPD3 MAB21L1 MACROH2A1 MAF MAGOH MAP1LC3B MAP3K13 MAP4 MAPK8IP1 MARCKSL1 MCL1 ME1 MEGF6 METRN MFAP2 MFAP5 MFF MGST3 MICOS10 MIDN MIF MIP MLF2 MMD MORF4L1 MORF4L2 MPC1 MPC2 MPHOSPH8 MRFAP1 MRPL14 MRPL20 MRPL33 MRPL51 MRPL54 MRPS6 MSLN MSX2 MT1E MT1G MT2A MTCH1 MYL6 MYL9 N4BP2L2 NAA20 NACA NAMPT NAP1L4 NASP NBDY NBL1 NCALD NCAM1 NDFIP1 NDUFA12 NDUFA5 NDUFA6 NDUFB11 NDUFB2 NDUFB8 NDUFB9 NDUFC1 NDUFC2 NDUFS8 NECAB1 NEDD8 NFKBIA NIPSNAP2 NKAIN4 NKTR NMB NME3 NOL7 NPC2 NPM1 NQO1 NR4A1 NRCAM NRIP3 NSA2 NT5DC2 NTRK2 NUCB1 NUCKS1 NUCLEOLIN NUDC OBSL1 OGFRL1 ORAI2 ORMDL1 OST4 OSTC OXCT1 P4HA1 P4HA2 PA2G4 PABPN1 PAIP2 PALM PAPPA2 PAX6 PCMT1 PCNP PCSK1N PDAP1 PDCD4 PDHB PDIA3 PDIA6 PDLIM1 PDLIM4 PDZK1 PEG3 PEMT PFDN2 PFKP PFN1 PGAM1 PGD PGK1 PGM1 PHACTR2 PHF10 PHGDH PHPT1 PINK1 PKM PKN1 PKP4 PLAAT3 PLCE1 PLCXD3 PLD3 PLOD1 PLOD2 PLP2 PMF1 PNISR PNN POLE4 POLR2F POLR2G POLR2I POLR2K POMP PPA1 PPIB PPIL1 PPP1R15A PPP4C PPT1 PRDX1 PRDX2 PRDX3 PRDX5 PRMT1 PRNP PROX1 PRP4K PRRT4 PRSS35 PRUNE2 PRX PSAP PSAT1 PSMA1 PSMA2 PSMA3 PSMA7 PSMB1 PSMB3 PSMB5 PSMB6 PSMD7 PSMD8 PSME1 PSME2 PTGES3 PTMA PTN PTPRU PTS PTTG1IP PUF60 PYURF RAB11A RAB13 RAB2A RAB34 RAB5C RAB7A RABAC1 RAN RANBP1 RARRES2 RASD1 RBBP4 RBBP6 RBIS RBM25 RBM3 RBM8A RBMX RBP1 RBPJ RBX1 RCN1 RCN2 RDH11 RGS16 RHEB RHOC RND3 RNF175 RNF5 RNMT ROMO1 RPAIN RPL10A RPL17 RPL24 RPL36AL RPL39 RPN2 RPS19BP1 RPS24 RPS26 RPS27A RPS27L RPS28 RPS3 RPS4X RPS4Y1 RPS6KA2 RSL24D1 RSPO1 RSRC2 RSRP1 RTF1 RTN4 S100A10 S100A11 S100A13 S100A16 S100A4 S100A6 S1PR3 SARAF SAT1 SAT2 SBDS SCAND1 SCARB1 SCARB2 SCD SDCBP SEC11A SEC11C SEC61B SELENOF SELENOH SELENOK SELENOM SELENOP SELENOS SELENOT SEPTIN11 SEPTIN7 SERBP1 SERF2 SERINC2 SERPINB1 SERPING1 SESN3 SET SETD7 SF3B5 SF3B6 SFPQ SFRP1 SGK1 SH3BGRL SINHCAF SIVA1 SKP1 SLC12A2 SLC16A3 SLC1A2 SLC23A2 SLC25A3 SLC25A37 SLC25A4 SLC25A5 SLC2A1 SLC2A3 SLC38A2 SLC39A1 SLC39A14 SLC3A2 SLC5A3 SLTM SMDT1 SMIM3 SMYD2 SNN SNRNP70 SNRPB SNRPD1 SNRPD2 SNRPD3 SNRPE SNRPG SNRPN SNU13 SNX3 SOCS3 SOD1 SOD2 SOX4 SPAG7 SPARC SPCS1 SPCS2 SPINT2 SPOCK1 SPTBN1 SPTSSA SQOR SRD5A2 SRI SRP9 SRRM1 SRRM2 SRSF11 SRSF2 SRSF3 SRSF5 SRSF7 SRSF9 SSB SSR2 SSR4 SSX2IP ST13 STAT3 STC2 STEAP3 STMN1 STMP1 STOM STRAP SUB1 SULF1 SULF2 SUMO1 SUMO2 SUMO3 SYAP1 SYF2 TAGLN2 TBCA TBCB TCEA1 TCEAL2 TCEAL8 TCEAL9 TCF25 TCF4 TCIM TDRD7 TFAP2A TGFB2 TGFBR3 TGIF1 THRAP3 TIMP1 TIMP3 TKT TM4SF1 TMA7 TMCO1 TMED10 TMED2 TMED9 TMEM147 TMEM14B TMEM14C TMEM230 TMEM258 TMEM50A TMEM59 TMEM70 TMEM87A TMEM9 TMEM98 TMSB4X TNNC1 TOB1 TOMM20 TP53I3 TPD52L1 TPI1 TPM1 TPM3 TPR TRA2B TRAM1 TRIM8 TRIP10 TRIR TRMT112 TRPM3 TSC22D1 TSPAN12 TSPAN3 TSPO TSPYL1 TTC3 TUBA1C TUBB2A TUBB2B TUBB4B TXN TXNIP UBB UBE2D2 UBE2D3 UBE2I UBL5 UBXN4 UPF3A UQCR10 UQCRB UQCRFS1 UQCRH UQCRQ UXT VAMP2 VDAC1 VDAC2 VEGFA VGLL4 VIT VKORC1 VTN WDR83OS WLS WSB1 WTAP XRCC5 YPEL3 YWHAE YWHAH YWHAQ YWHAZ ZFP36 ZFP36L1 ZNF428 ZNF706 ZNHIT1 ZSWIM7
Column: CPR-56-e13477-s003.csv--Gene
Caption: two branches and identified sets of genes that changed over pseudotime (Figure 6E,F, Data **S3**)  Data S3  Click here for additional data file

Genes (134): ACTB ACTG1 ALDH1A1 ANXA1 ANXA2 APLP2 APP AQP5 BFSP1 CALD1 CCN2 CD24 CELF1 CLU CP CRYAB CRYBA1 CRYBA2 CRYBA4 CRYBB1 CRYBB2 CRYBB3 CRYGS CXCL14 DSTN DUSP1 EEF1A1 EEF2 EIF1 ENO1 FABP5 FOS FTH1 FTL GAPDH GSTP1 H3-3B IFITM3 ITM2B IVNS1ABP JUN JUNB JUND LDHA LIM2 MIP MRPS6 MT-ATP6 MT-CO1 MT-CO2 MT-CO3 MT-CYB MT-ND1 MT-ND2 MT-ND3 MT-ND4 MT-ND5 MT1X MT2A MYL6 NACA NAP1L1 PEBP1 PROX1 PTGDS PTMA RPL10 RPL11 RPL12 RPL13 RPL13A RPL14 RPL15 RPL18 RPL18A RPL19 RPL21 RPL23A RPL26 RPL28 RPL3 RPL30 RPL32 RPL34 RPL35 RPL35A RPL37A RPL4 RPL41 RPL5 RPL6 RPL7 RPL7A RPL8 RPL9 RPLP0 RPLP1 RPLP2 RPS10 RPS11 RPS12 RPS13 RPS14 RPS15 RPS18 RPS19 RPS2 RPS20 RPS23 RPS24 RPS27 RPS27A RPS3 RPS3A RPS4X RPS6 RPS7 RPS8 RPS9 S100A10 S100A4 S100A6 SAT1 SLC5A3 SLN SPTBN1 TDRD7 TIMP3 TMSB10 TPT1 TSC22D1 TUBA1A UBC VIM
Column: CPR-56-e13477-s006.csv--gene
Caption: remove inter‐sample batch effects, the different samples did not overlap in this cluster (Figure **S1**)  Data S1  Click here for additional data file

Paper: PMC10623935
